Paper: PMC10280149
Source: Rummagene, which extracts columns of genes from supplementary tables. Genes are given as human symbols even where the study used another organism, and not in the table's order.

Column: CPR-56-e13475-s001.xlsx-Azacitidine-Gene_name
Caption: we could identify drug resistance genes for all selected 10 drugs (Figure 2A; Figure **S2**)  Table S2: Top 100 enriched mutated genes for all 10 anticancer drugs in our drug resistance screen, ranked by CRISPR score  Click here for additional data file
Genes (100): MOB2, CDCA5, CUL2, PRY, POLA1, QRICH1, U2SURP, FERMT2, UBE2Q2, DROSHA, NDUFS7, EMC7, PAOX, GEMIN4, TP53BP1, GFER, PTPN23, MBD3L4, CENPA, LSS, PALM2AKAP2, TCEAL4, IPO4, CCDC127, IER5, EMC3, TET3, ACIN1, TTC1, FBXO42, H2BC18, RCC1, GSTT2B, COQ10A, AFG3L2, CASP9, CABLES1, RNASEK, H2AB2, LSR, PMAIP1, VPS26B, OCM, SOHLH2, TRRAP, GSAP, CRACD, EIF3G, URB1, MCL1, BCL2L12, PARS2, MBD3L5, NLRP1, DEFB4B, PABPC1L2A, TP53, FARSA, AURKAIP1, USP28, UBAC2, DNMT3B, MMS22L, KLF16, SLC7A6OS, ATP6V1G1, ATXN2, DARS1, TTF2, CREBZF, TRIM49C, PPM1G, NUP205, POLR3E, ALDH16A1, CFC1B, C9orf78, CTC1, MRPS9, PREB, SPAG11B, TACR3, MAPK7, TTI1, YARS2, TGFBR1, KRTAP2-4, GYPB, BAX, WAPL, TOMM40, TPX2, KAT8, GEMIN5, ZNHIT6, MED12, CEBPD, SLC7A10, ARID1A, WASHC2C

Column: CPR-56-e13475-s001.xlsx-Bleomycin-Gene_name
Genes (96): TSEN54, EXOC2, PRKACG, TRIM49C, RNF112, DNM1L, POLA2, SMC5, VPS13D, DONSON, PTEN, RPL23A, ZNHIT6, PACSIN2, ACTB, ASH2L, KRTAP10-6, TPX2, RASA2, DNAH2, HIC2, CTNNBL1, DDX54, PMAIP1, DNAAF10, PHF23, GEMIN4, ARHGAP22, KDM6A, LIAS, SPATC1, NUMA1, TRRAP, CTSO, GFER, DAP3, MBD3L4, TRIM29, PRP4K, DHX37, TBCB, CHEK2, SENP5, SFSWAP, PEX5, TP53, PMVK, FOXO1, ZNF460, ATP2A2, TAF4, CCR2, ZNF622, EPDR1, CMTR2, TACR3, CRMP1, PPP1CB, SPRR2B, HABP4, UPF1, NF2, UBAC2, MRPL41, PPM1M, DNAJC17, CWC25, POLR3B, HNRNPA2B1, BAX, TMED9, DROSHA, FAM25C, GEMIN5, ALG2, RCC1, TRIO, ZC3H4, KRTAP2-3, SMC1A, GPSM2, USP28, DEFB4B, PARS2, MAST4, PAWR, MYH9, ADIPOR1, CEP162, MMS22L, RRS1, ZFC3H1, TSHZ2, H2AB2, GJA1, MAP4K4

Column: CPR-56-e13475-s001.xlsx-Vorinostat-Gene_name
Genes (99): GFER, COQ4, PDCD10, ACTG2, UPF1, UBE2R2, ORC3, GTF2H4, ZCCHC9, RADIL, ZNG1A, TRIM49C, TP53, FARSA, SAV1, ROCK2, RALGAPB, NUP205, SMC5, GSTT2B, MRPL41, DONSON, PPP6C, CENATAC, GTF2I, EIF4G1, ZNHIT2, DNM1L, CCDC174, RUVBL1, AARS2, DDX51, PHF23, MTREX, IER5, TMEM44, DEFB4B, CYCS, PXN, DDX46, TSR1, COG4, EXOSC3, MCMBP, ZNHIT6, ESPNL, NF2, GYPB, ACIN1, HABP4, TACR3, ALG2, LEMD3, MAGEH1, SNX15, EXOC7, MIDN, PTEN, EIF3J, CIAO1, RRS1, IPO4, USP28, AMOTL2, MDN1, COASY, PTPN23, NDUFB11, BAX, ASH2L, POLA2, PRAMEF17, CHD8, MSL1, GRB10, PMAIP1, RNASEL, SNX14, PEX5, PPP1R16B, CWC25, TAOK1, TAF7, MAN1C1, TERF2, MRPL4, GPATCH8, MAP4K4, NOC3L, SMARCD1, QRICH1, FAM9B, NFKBIE, LIN52, PRKACG, TAF4, KRTAP2-3, SRCAP, MMS22L

Column: CPR-56-e13475-s001.xlsx-Imatinib-Gene_name
Genes (99): ZFC3H1, AAMP, HSF1, MCM2, RPL10, ANAPC2, SRSF3, CHERP, EIF4G1, SPRR2B, CCDC137, ITPRIPL1, SMC1A, FLYWCH1, ZMYM2, USP28, SYT8, EIF3G, GPR12, GSTT2B, POPDC2, GLCE, METAP2, KMT5A, RSRC2, ATP6V1F, ABCF1, GTF2I, PTPMT1, PTEN, RBM22, TUBGCP6, SPINK1, POLR1A, DDX54, UPF1, SCRIB, PRPF18, ZMIZ1, TIMM13, WAPL, HNRNPU, IER5, BAG6, CASTOR2, NF2, YARS2, RNPC3, RNF168, TSEN2, DDX24, PPP2R1A, NUP93, SRRT, TP53, ZNHIT6, RPSA, ELL, ARCN1, ATP6AP1, RPL19, DONSON, CEP68, PSMB7, GAR1, PRDM16, AARS2, KLHDC3, FBXL7, TP53BP1, CDC37, UBE2R2, MSC, CIAO1, ARL16, CPSF6, GNB1L, WDR74, MNT, SPANXC, PHB2, MARS2, LUC7L3, PRCC, SFSWAP, LPAR5, ALG2, DAZ3, NFYB, NCAPH, NAA30, LENG1, DNASE2, MCM9, ACTN4, TARS1, ARSD, RALBP1, CDC16

Column: CPR-56-e13475-s001.xlsx-Sunitinib-Gene_name
Genes (100): MTG1, CHMP7, PRCC, CCDC174, DHX33, EXOSC3, PTPMT1, SUFU, ZCCHC10, POLA2, ANAPC2, EHMT1, CASTOR2, PPP6R3, MARS2, RAD9A, WDR55, IMP3, PRAMEF6, ELP6, E4F1, SCRIB, MNT, INTS3, RPL28, TIMM44, TRIP12, ITPR1, EIF4G1, HSPD1, FLT4, BAX, SAMD8, DDX54, USP28, INTS7, SPRR2F, PPP2CA, WWC2, CCDC6, BRAT1, ZBTB17, EIF3G, RBM27, PPP6C, HPN, CCT8, SMC1A, YARS2, UQCRH, GATAD2A, CTBP1, URB2, SSC4D, PNMA6A, ALG2, TP53, POLR1D, NF2, MRPS22, BCAS2, CD79A, TSHZ3, PTEN, GNB1L, RTTN, SPINDOC, TP53BP1, PDE12, GTF2I, WDR26, WDR46, FXN, TTF2, EIF2AK4, MBD3L5, NME1-NME2, YBX2, ARCN1, DNAJC9, CHTF18, NPLOC4, COL3A1, PRKACG, KLHL12, UBA2, CWC25, STK11, PRPF18, EIF2B2, TRAPPC5, COPS5, PMAIP1, RTCB, SEMA6C, ILK, CPA4, FRAT1, PAOX, AMDHD1

Column: CPR-56-e13475-s001.xlsx-Vemorafenib-Gene_name
Genes (100): GTF3C5, TP53, L3MBTL3, U2AF2, PTEN, RUMY4, ABCA3, FARSA, PELP1, S100A2, AQR, PMAIP1, BRAT1, TRAPPC4, EIF4G1, TONSL, XRCC5, POLE, TOMM40, RACK1, PARS2, DDX49, DPH1, KLHL2, FLCN, KTI12, KRTAP2-4, TOP2A, CCT6A, MAPK7, BAX, MTMR12, POLR3B, TMEM17, POLD1, RHOXF2B, GPR45, COQ4, FASTK, HMGCR, LRIG1, KLHDC4, NF2, CCZ1B, TPX2, ZBED2, TERF2, ZMYM2, POT1, TMEM176B, ANKRD11, NBPF15, MRPL28, TAOK1, POLR3E, PIMREG, EXOC2, GM2A, RABGGTA, POLG, B3GAT3, RNF111, BUB1B, EIF2AK4, TIMELESS, LIG1, ATP2B3, MYH9, USP28, BTAF1, DNAJC17, UBTF, TBCC, GTF2IRD2B, NOP9, RASA2, LGALS7B, AURKAIP1, RNH1, RUVBL2, CHERP, TP53TG3D, EXOSC3, TUBGCP5, BPTF, ELL, ANTKMT, UTP3, RPL23A, RBM27, TRIM49C, TPI1, FIP1L1, HSPA5, MAP4K4, MYL6, CCL5, KRTAP2-3, HS2ST1, VPS25

Column: CPR-56-e13475-s001.xlsx-Methorexate-Gene_name
Genes (100): PLK3, USP28, ABI3, TBCC, URB2, DNAAF5, HUS1, POLR3H, HNRNPH1, TELO2, CBX2, PSMB3, SCAP, POLA2, QRICH1, PABPC1L2B, ZNG1A, UBE2R2, TIMELESS, CHEK2, KCNA6, WAPL, FDPS, NHLRC4, DYNLRB1, DCAF15, ESS2, NVL, PSMC3, GTF3C5, NLRP1, XPO1, PHF23, RPSA, FANCI, WRAP53, LAD1, TMEM132B, MRPS18A, CWC25, TP53, POLR3B, SCAF1, COX11, PI4KB, GNL2, KRI1, EIF4G1, GPATCH1, MTIF2, PMAIP1, RCC1L, ZPR1, KRT5, DKC1, EIF3G, SMTNL2, PRKACG, METTL1, RSPH14, CROCC, RALGAPB, GPN2, HDGFL3, WDR43, EIF2B5, SMAD9, NAALADL1, PAOX, PRCC, ZNF593, RPS7, KLHL11, ZNHIT6, RPN1, KLHDC4, CYCS, CASC3, ZFP91, DDX11, F8A1, FDX2, NSUN4, ARID1A, MTREX, CDK4, CCDC174, LONP1, RPL18, ARIH1, SLAMF1, MIS18BP1, TIPRL, BTAF1, KRTAP2-1, RNF112, APOL6, PTPMT1, RLF, TRIM29

Column: CPR-56-e13475-s001.xlsx-Olaparib-Gene_name
Genes (99): RNF112, GLCE, TMC6, HNRNPH1, LONP1, METTL1, IGHMBP2, SULT1A4, SNRNP27, MTREX, UBE2R2, CCDC6, TRAPPC4, CHST14, MRPL53, PHF23, RALGAPB, SKIC2, WAPL, KRT5, POLA2, RPL18, DYNLRB1, RTTN, TP53BP1, NAA25, ESS2, KCNA6, TP53, C16orf90, SMTNL2, EIF4G1, SLC35D3, KLHL11, NHLRC4, WDR43, RSPH14, ABI3, ARID1A, PPM1D, TRIM29, C11orf91, CDC23, NSMCE2, POLR3B, ZPR1, MAVS, SULT1A3, SETDB1, NCAPH, EIF3B, USP28, AJAP1, TP53BP2, RPN1, LRRC75B, CHEK2, TMEM132B, HUS1, APOL6, NAALADL1, TAOK1, HP1BP3, PSMA6, BAX, HGFAC, MTIF2, URB2, BTAF1, PRKACG, ST6GALNAC3, NPAT, NLRP1, PMAIP1, MRPS34, CDK4, RAD50, HSPA5, DKC1, HSP90B1, PLK3, MGAT1, H2AC11, NF2, SYT13, CWC25, TRIP12, PRCC, UBXN4, BTK, DDX46, HEATR3, GINS4, PLK5, RLF, SCRN2, SENP5, TPX2, ZBTB2

Column: CPR-56-e13475-s001.xlsx-Enzalutamid-Gene_name
Genes (100): ACVRL1, WDHD1, BRAT1, RABGGTA, WDR25, PABPC1, FAM193A, SSU72, PLEKHA1, POLA1, PRPF18, AARS2, NYX, EXTL3, USP17L21, STPG2, TMEM43, CHD7, RNASEK, ZC3HC1, RNF222, POLR2F, DDX46, CCDC6, RSPH14, EXOC7, TAOK1, POLR3B, HS2ST1, RASA2, ANLN, PMAIP1, EIF3B, KCNQ5, WDR43, PPARA, GTF2I, GRB10, NOP9, EIF2B1, C2CD4C, PAWR, RPL22, TP53, PPIA, MRPL37, CAMLG, EEPD1, ZNF622, TRIP12, NF2, EXT1, SLC2A1, B3GALT6, ZNG1E, NXT1, FBXO42, PELP1, CHEK2, PPP1R16B, THG1L, MRPS30, BAG6, TAF7, USP28, PHF23, RLF, BBC3, MYH9, RNF126, USP10, L3MBTL3, NELFB, USP17L12, MRPL12, SLCO3A1, MRPL28, GSN, R3HCC1, TP53BP1, CIAO1, NCAPG, SNX18, DARS1, SPOUT1, INTS1, ATP2A2, TMEM132B, TTC5, PTEN, MAP4K4, PPM1D, PPP6R3, FLCN, BAX, PRKACG, UBE2R2, GLCE, MIDN, STK38

Column: CPR-56-e13475-s001.xlsx-Ibrutinib-Gene_name
Genes (100): ZNF527, GSK3B, HIRIP3, CDKN1C, C2CD4C, BAX, NDST1, NR6A1, AMBRA1, CHSY3, CHEK2, CREB3L4, RPL39L, WRAP53, IFT74, RB1, NISCH, SLC16A8, PPM1G, DUSP4, ATP2A2, POLR3B, PPIA, PTEN, DAB2IP, RAD9A, PRPF18, SH2D4A, MNT, POLA1, EIF2B1, SSU72, ZNF622, RPL22, SUFU, SUMO2, DBR1, KIRREL1, ZMYM2, DPH1, MIDN, GTF2I, H1-5, TRIM24, FAM25G, UBE2R2, CHD7, TRIR, KLHDC3, ZNF460, PHEX, AHRR, DNAJC24, ACSL6, CCL3L1, PDE8A, CCDC6, CRYGD, LUZP1, MRPL57, KIF6, WWC2, B3GALT6, TMOD4, ADARB1, PIK3R3, TSC2, RALGAPB, PLEKHA1, RCOR2, ZNF787, TRIP12, NF2, USP28, EXT1, LZTR1, CLIP2, USF2, GRB10, TSC1, PRR19, POLA2, TP53BP1, ZC3HC1, HS2ST1, DPH2, GLCE, FAM193A, BAG6, RASA2, CKAP5, TP53, ZNF219, GPC4, FBXO42, PMAIP1, COG4, REV3L, FOXC2, BCAT1
